Source: Rummagene, which extracts columns of genes from supplementary tables. Genes are given as human symbols even where the study used another organism, and not in the table's order.

Genes (6): PPID, PIAS2, TADA2A, MAPRE2, OTUD5, ADAMTSL1
Column: omi.2017.0123.nxml-Table-Gene
Caption: controls (Supplementary Table S1), yet, only six of them showed consistent direction of dysregulation (**Table 1**)  Symbols and GO Terms of Genes Showing Consistent Dysregulation in Trisomy 18 and Trisomy 21OTUD5ADAMTSL1TADA2APPIDPIAS2MAPRE2

Paper: PMC5655413
